Paper: PMC11785783
Source: Rummagene, which extracts columns of genes from supplementary tables. Genes are given as human symbols even where the study used another organism, and not in the table's order.

Column: 41598_2025_87872_MOESM2_ESM.xlsx-Table_S2_Discovery_GWAS-Unnamed_1
Genes (33): ABO, ANK1, ARPC3, B4GALNT2, C9orf43, CDCP1, CES5A, CTNNA3, DOK5, GRID1, IL23R, JCAD, LDLRAD4, LRRC4C, MAN2A2, MEGF11, MYO1D, NIPSNAP3A, NR3C1, NRXN3, PDE8B, RGS5, RNF122, RNF139, RYR2, SLC30A3, SMARCA2, SOX2, SREBF2, TCERG1L, TMEM131L, TMEM135, ZPLD1

Column: 41598_2025_87872_MOESM2_ESM.xlsx-Table_S3_FUMA_Discovery-Unnamed_0; 41598_2025_87872_MOESM2_ESM.xlsx-Table_S3_FUMA_Discovery-Unnamed_9
Genes (25): ARPC3, B4GALNT2, C1orf141, C9orf43, CDCP1, FXYD2, IL23R, LRRC4C, MAN2A1, MAN2A2, MEGF11, MYO1D, NRXN3, PCBP3, PDE8B, RBM6, RGS3, RGS5, RNF122, RNF139, RPGRIP1L, SMARCA2, TMEM131L, TMPRSS11F, ZNF365

Column: 41598_2025_87872_MOESM2_ESM.xlsx-Table_S4_GWAS_PC_versus_cysts-Unnamed_1
Genes (10): ADCY2, HCN2, HHAT, IL4R, KLF12, LHFPL2, NALF1, PIWIL2, RNGTT, TENM3

Column: 41598_2025_87872_MOESM2_ESM.xlsx-Table_S6_PPI_GWAS_and_DEGs-Unnamed_0; 41598_2025_87872_MOESM2_ESM.xlsx-Table_S6_PPI_GWAS_and_DEGs-Unnamed_1
Genes (30): ACTB, ACTG1, ACTR3, AKR1B1, ALDH7A1, ALDOA, ARPC2, ARPC3, ATP1B1, CAP1, CAPZB, CDC37, CFL1, COL15A1, COL18A1, CTNNA3, ENO1, FXYD2, GAPDH, GATM, GPI, HSP90AB1, NR3C1, PDCD10, PGAM1, PGK1, PKM, PPP2R1A, RYR2, WDR1

Column: 41598_2025_87872_MOESM2_ESM.xlsx-Table_S7_TCGA_CPTAC_DE-Unnamed_0
Genes (2164): A1CF, AADAC, AAGAB, AAMDC, AASS, ABAT, ABCC1, ABLIM3, ABR, ACACA, ACACB, ACAD8, ACADL, ACADVL, ACAN, ACAP1, ACAP2, ACAT1, ACBD5, ACOT11, ACOT7, ACOT8, ACP5, ACSL4, ACSL5, ACSM3, ACSS1, ACTB, ACTG1, ACTN1, ACTR3, ACVR1, ADAM28, ADAM9, ADAMTS12, ADAMTS2, ADAMTS7, ADAMTSL1, ADAMTSL2, ADAMTSL4, ADAP1, ADGRE5, ADGRG1, ADGRG6, ADH1B, ADHFE1, ADSS2, AEBP1, AFAP1, AGAP2, AGO2, AGPAT1, AGPS, AGR2, AGR3, AGT, AHNAK, AHNAK2, AHR, AIDA, AIF1, AIFM2, AIP, AK4, AK6, AKAP13, AKAP7, AKR1B10, AKR7A3, AKT1, AKT2, AKT3, ALDH1A3, ALDH1L1, ALDH1L2, ALDH3A1, ALDH3B1, ALDOB, ALDOC, ALOX15B, ALOX5, ALOX5AP, AMDHD2, AMPD2, AMPD3, AMT, AMY2A, AMY2B, ANG, ANGPTL2, ANGPTL4, ANKLE2, ANKRD22, ANKRD44, ANKRD65, ANLN, ANO1, ANPEP, ANTXR1, ANTXR2, ANXA1, ANXA10, ANXA2, ANXA3, ANXA8L1, AOC1, AOX1, AP1S2, AP2A1, AP2B1, AP2M1, AP4E1, AP5B1, AP5Z1, APBB1IP, APBB2, APCS, APLP2, APOBEC2, APOBEC3C, APOBEC3G, APOBR, APOC1, APOD, APOE, APOL1, APOL2, APOL3, AQP12B, AQP8, ARAP1, ARFGEF1, ARFIP1, ARHGAP1, ARHGAP10, ARHGAP15, ARHGAP25, ARHGAP26, ARHGAP27, ARHGAP30, ARHGAP31, ARHGAP4, ARHGAP42, ARHGAP9, ARHGDIB, ARHGEF1, ARHGEF10, ARHGEF10L, ARHGEF16, ARHGEF17, ARHGEF2, ARHGEF6, ARL2BP, ARMC6, ARMC8, ARMC9, ARPC1B, ARPC2, ARPC3, ARPC4, ARPC5, ARRB2, ARSL, AS3MT, ASAP1, ASAP2, ASF1A, ASPH, ASPN, ATAD2, ATAT1, ATG101, ATG12, ATG2B, ATP11A, ATP11B, ATP13A3, ATP2B4, ATP2C1, ATP6AP2, ATP6V0D1, ATP9A, ATRN, ATXN1, AUTS2, AXL, B2M, B3GALT5, B3GLCT, B4GALT1, B4GALT4, BAD, BAG2, BAG4, BAIAP2, BAIAP2L1, BASP1, BAX, BAZ1A, BAZ2B, BBIP1, BBLN, BCAR1, BCAR3, BCAS1, BCAT1, BCAT2, BCL10, BCL2L1, BCS1L, BGN, BHLHA15, BHLHE40, BICC1, BICD1, BICD2, BIN2, BLOC1S1, BLTP3B, BMP1, BMP2K, BNIP2, BNIP3, BPI, BPIFB1, BRIX1, BROX, BSPRY, BST1, BST2, BTK, BUD31, BZW1, C11orf96, C14orf119, C19orf33, C19orf53, C1GALT1, C1GALT1C1, C1QA, C1QB, C1QC, C1QTNF3, C1QTNF5, C1QTNF6, C1R, C1RL, C1S, C1orf116, C1orf198, C1orf52, C2, C3, C3orf38, C4BPA, C4BPB, C8G, CA12, CA13, CA4, CA9, CACNA2D1, CACUL1, CACYBP, CALB2, CALCOCO2, CALD1, CALML4, CALU, CAMK1D, CAMK2D, CAMK2G, CAMK4, CAMKK2, CAMP, CAMSAP2, CANT1, CAP1, CAPG, CAPN2, CAPN5, CAPN9, CARD11, CARD16, CARD6, CARD9, CARM1, CASP1, CASP10, CASP3, CASP8, CAST, CBFB, CBL, CBLB, CBR3, CBS, CCDC80, CCDC88A, CCDC88B, CCL18, CCL20, CCN1, CCN2, CCN5, CCNH, CD109, CD163, CD177, CD180, CD2, CD248, CD276, CD2BP2, CD38, CD4, CD47, CD48, CD5, CD53, CD55, CD58, CD59, CD74, CD82, CD84, CD93, CDA, CDC123, CDC37, CDC42BPA, CDC42BPB, CDC42EP2, CDC42EP3, CDC42EP5, CDCP1, CDH11, CDH13, CDH17, CDH2, CDH3, CDH6, CDHR2, CDK1, CDK17, CDK2, CDK5, CDK5RAP3, CDK7, CDR2L, CDYL, CEACAM1, CEACAM5, CEACAM6, CEACAM7, CEBPB, CEBPZOS, CEL, CELA2A, CELA2B, CELA3A, CELA3B, CELF2, CELSR1, CEMIP, CENPB, CEP170, CEP41, CEP89, CEP97, CERCAM, CERS4, CERS6, CERT1, CFAP20, CFB, CFH, CFI, CFL1, CFP, CFTR, CGNL1, CGREF1, CHD1, CHEK2, CHI3L1, CHIT1, CHM, CHMP1A, CHMP2A, CHMP2B, CHMP3, CHMP5, CHN2, CHRAC1, CHST14, CHTOP, CHURC1-FNTB, CIB1, CILP, CIT, CKAP5, CKMT1A, CKS1B, CLDN18, CLDN3, CLEC11A, CLEC3B, CLIC1, CLIC3, CLIC4, CLN5, CLN6, CLPS, CLSTN1, CMC1, CMIP, CMPK2, CMTM3, CMTR2, CNN1, CNN2, CNN3, CNNM4, CNOT8, CNPY4, CNRIP1, COA7, COBLL1, COL10A1, COL11A1, COL12A1, COL14A1, COL16A1, COL17A1, COL1A1, COL1A2, COL28A1, COL3A1, COL5A1, COL5A2, COL5A3, COL7A1, COL8A1, COLEC12, COLGALT1, COMMD2, COMMD3, COMMD5, COMMD6, COMMD8, COMMD9, COMP, COMTD1, COPZ2, CORO1A, CORO1C, CORO2A, CORO7, COTL1, COXFA4L3, CP, CPA1, CPA2, CPB1, CPNE8, CPOX, CPTP, CPVL, CPXM1, CPXM2, CPZ, CRABP2, CRACD, CRAT, CRELD1, CRIP1, CRISP3, CRISPLD2, CRLF3, CROT, CRP, CRTAC1, CRTAP, CRTC3, CSF1R, CSK, CSPG4, CSRP1, CSRP2, CST1, CSTA, CSTB, CTBS, CTH, CTHRC1, CTNND2, CTRB2, CTRC, CTRL, CTSB, CTSC, CTSE, CTSK, CTSO, CTSS, CTSZ, CTTNBP2NL, CTU2, CUZD1, CWC22, CXCL12, CXCL14, CXCL5, CXorf38, CYB5A, CYB5R2, CYB5R4, CYBA, CYBB, CYFIP2, CYP1B1, CYP24A1, CYP2S1, CYP3A5, CYP4F3, CYRIA, CYRIB, CYSTM1, CYTH1, CYTH3, DAB2, DAB2IP, DAPK1, DAPK3, DAPP1, DBN1, DCBLD1, DCDC2, DCHS1, DCK, DCN, DCP2, DCUN1D1, DDA1, DDX24, DDX39A, DDX50, DDX60, DDX60L, DEF6, DENND1B, DENND2B, DENND3, DEPTOR, DGKA, DHCR24, DHFR, DHRS9, DHX58, DHX8, DIAPH1, DIP2C, DLG5, DMBT1, DMD, DNAJA4, DNAJB1, DNAJB6, DNAJB9, DNAJC13, DNAL1, DNASE2, DNM1, DNM1L, DNMT1, DNTTIP1, DOCK10, DOCK11, DOCK2, DOCK4, DOCK5, DOCK6, DOCK7, DOCK8, DOCK9, DOK1, DOK2, DOK3, DPEP1, DPH1, DPP4, DPP9, DPYD, DPYSL3, DPYSL4, DR1, DST, DTNA, DTX2, DTX3, DTX3L, DUOX2, DVL2, E2F4, ECHDC2, ECHDC3, ECI2, ECM1, ECM2, EDIL3, EED, EEIG2, EFEMP1, EFEMP2, EFHD1, EFNB1, EFNB2, EHBP1L1, EHD1, EHD3, EIF2AK2, EIF2AK3, EIF4EBP1, EIF4G3, EIF5A2, ELAPOR1, ELF3, ELMO1, ELMO2, ELOVL1, EMB, EMILIN1, EMILIN2, EML3, ENDOD1, ENGASE, ENO2, ENPP1, ENPP2, ENTPD1, ENTPD5, EOGT, EPB41L4B, EPDR1, EPHA2, EPHB4, EPHX2, EPN2, EPPK1, EPS8, EPS8L1, EPS8L2, EPS8L3, EPSTI1, ERAP2, ERBB2, ERC1, ERCC1, ERCC2, ERCC3, ERI1, ERP27, ETS1, ETV6, EVI2B, EVL, EVPL, EXOSC1, EXOSC3, F12, F13A1, F3, FABP3, FAM111A, FAM13A, FAM168A, FAM174B, FAM177A1, FAM3B, FAM3D, FAM50A, FAP, FAS, FAT1, FAT4, FBLIM1, FBLN1, FBLN2, FBLN5, FBN1, FBXL20, FBXO2, FCER1G, FCGBP, FCGR2A, FCGR3A, FCHO2, FCHSD1, FCHSD2, FDFT1, FER, FER1L6, FERMT1, FERMT2, FERMT3, FERRY3, FES, FEZ2, FGD2, FGD5, FGD6, FGF2, FGFR1OP2, FGL1, FGL2, FGR, FHIP1A, FHIP1B, FHL2, FHL3, FILIP1L, FKBP10, FKBP11, FKBP14, FKBP7, FKBP9, FLII, FLNA, FLNB, FLNC, FLOT1, FLOT2, FLRT2, FLT1, FMNL1, FMNL2, FMNL3, FMOD, FN1, FNBP1, FNDC1, FOSL2, FOXJ2, FOXK1, FRK, FRMD6, FRMD8, FRYL, FRZB, FSCN1, FSTL1, FTH1, FTL, FUCA1, FUT8, FXYD2, FYN, FZD1, G6PD, GABPB1, GALC, GALE, GALNT10, GALNT12, GALNT4, GALNT5, GALNT7, GAMT, GAN, GAS2, GAS6, GAS7, GASK1B, GATA4, GATAD2A, GATAD2B, GATM, GBA1, GBP1, GBP2, GBP4, GBP5, GC, GCAT, GCNT1, GCNT3, GDA, GDPD3, GDPGP1, GEM, GFPT2, GGH, GIMAP1, GIMAP1-GIMAP5, GIMAP4, GIMAP7, GIPC1, GLA, GLIPR1, GLIPR2, GMFG, GMIP, GMPPB, GNAI1, GNB4, GNMT, GNPAT, GNPDA1, GNPDA2, GOLIM4, GOLM1, GP2, GPC1, GPC4, GPC6, GPCPD1, GPD2, GPN1, GPNMB, GPRC5A, GPRC5C, GPSM3, GPT, GPT2, GPX2, GPX7, GPX8, GRAMD4, GRAP2, GRB10, GRB2, GRB7, GREM1, GRK6, GRN, GSDMB, GSK3B, GSKIP, GSN, GSTA1, GSTA2, GSTA4, GSTM2, GSTT2B, GTF2A2, GTF2H5, GULP1, GUSB, GYS1, GZMK, H1-10, H6PD, HAAO, HABP2, HAPLN1, HAPLN3, HAT1, HAUS5, HCK, HCLS1, HDAC10, HDAC3, HDAC5, HDAC7, HDAC8, HEATR5A, HECTD1, HEG1, HELZ2, HEPH, HES1, HEXA, HGF, HIC1, HID1, HIP1, HK1, HK2, HK3, HLA-A, HLA-B, HLA-DMA, HLA-DMB, HLA-DPB1, HLA-DQA1, HLA-DQB1, HMCES, HMCN1, HMGA1, HMGA2, HMGCS1, HNMT, HOGA1, HOMER2, HOMER3, HOOK1, HOOK2, HOOK3, HOPX, HPGD, HPGDS, HSBP1, HSD11B1, HSD17B8, HSF1, HSPBP1, HSPH1, HTATIP2, HTRA1, HTRA3, HYI, IAH1, IAPP, ICAM1, ICAM3, IDO1, IFI16, IFI30, IFI35, IFI44, IFI44L, IFIH1, IFIT1, IFIT2, IFIT3, IFNGR1, IGF2, IGF2BP2, IGF2BP3, IGF2R, IGFBP3, IGFBP4, IGFBP5, IGFBP7, IGLL5, IKBIP, IKBKB, IKBKE, IKBKG, IKZF1, IL16, IL18, IL1RAP, IL1RN, IL4I1, ILK, IMPA2, INF2, ING3, ING4, INHBA, INPP4A, INPP4B, INPP5D, INPP5F, INPPL1, INS, INSR, IQGAP3, IRAG1, IRAG2, IRAK3, IRF9, IRS1, IRS2, ISG15, ISG20, ISLR, ITGA1, ITGA11, ITGA2, ITGA3, ITGA4, ITGA5, ITGAL, ITGAM, ITGAV, ITGAX, ITGB1, ITGB2, ITGB4, ITGB5, ITGB6, ITGBL1, ITIH2, ITIH3, ITM2B, ITPKB, ITPKC, ITPR3, ITPRIP, ITSN1, IVNS1ABP, JAG1, JCHAIN, JUNB, JUND, KALRN, KANK2, KANK4, KATNAL1, KBTBD2, KCNAB2, KCNJ5, KCTD10, KCTD5, KCTD9, KDM3A, KDM4B, KDM5C, KHK, KIAA0930, KIAA1217, KIF11, KIF13A, KIF13B, KIF1A, KIF1B, KIF23, KIF26B, KLC1, KLF16, KLK1, KLK10, KLK11, KLK6, KLK7, KNTC1, KPNA2, KPNA3, KRT1, KRT16, KRT17, KRT19, KRT23, KRT6A, KRT6B, KRT7, KRT80, KSR1, KYNU, LAD1, LAIR1, LAMA3, LAMB3, LAMC2, LAMP2, LAMTOR4, LAP3, LARP1B, LBH, LCN2, LCP1, LCP2, LDAF1, LDHA, LDHB, LDHD, LDLR, LEMD2, LENG9, LGALS1, LGALS2, LGALS3, LGALS3BP, LGALS4, LGALS9, LGMN, LIMD2, LIME1, LIMK1, LIPH, LITAF, LIX1L, LMCD1, LMF2, LMNA, LMNB1, LMO7, LMOD1, LOX, LOXL1, LOXL2, LOXL3, LPCAT1, LPCAT2, LPCAT4, LPGAT1, LPIN1, LPP, LPXN, LRCH1, LRG1, LRIG1, LRP1, LRPAP1, LRRC15, LRRC17, LRRC25, LRRC40, LRRC41, LRRC8C, LRRFIP1, LSM6, LSP1, LTBP1, LTBP2, LTBP3, LTBP4, LTBR, LTF, LUM, LUZP1, LXN, LY6D, LY6E, LY75, LYN, LYPD3, LYRM7, LYZ, LZTR1, LZTS1, MACC1, MACF1, MAD2L1, MAFF, MAFG, MAGED2, MALT1, MAP1A, MAP1LC3B, MAP2K3, MAP2K7, MAP3K2, MAP3K5, MAP3K6, MAP4, MAP4K4, MAP4K5, MAP7D1, MAPK14, MAPKAPK2, MAPKAPK3, MAPRE3, MARCKSL1, MARCO, MAST3, MAT1A, MAT2A, MATN3, MB21D2, MBD3, MBNL1, MBOAT2, MCCC1, MCM2, MCM3, MCM4, MCM5, MCM6, MCM7, MCMBP, MCU, MDK, MED20, MED6, MEF2D, MEGF6, MEIS1, MEMO1, MEPCE, MET, METTL5, MFAP2, MFAP5, MFGE8, MGAT3, MGLL, MGP, MICAL1, MICAL2, MICALL2, MICOS10-NBL1, MICU1, MICU2, MIER1, MILR1, MISP, MITF, MKI67, MKNK1, MLKL, MLPH, MME, MMP1, MMP10, MMP11, MMP12, MMP14, MMP19, MMP2, MMP28, MMP7, MMP9, MNDA, MOB2, MOB3A, MORF4L1, MORF4L2, MOSPD2, MOXD1, MPRIP, MPZL1, MRC1, MRC2, MRGBP, MRPS33, MSLN, MSMO1, MSN, MSR1, MSRB3, MST1R, MT1G, MT1H, MT1X, MT2A, MTMR2, MTMR9, MTSS2, MTUS1, MUC1, MUC13, MUC16, MUC3A, MUC4, MUC5AC, MUC5B, MUC6, MVB12A, MVD, MVP, MX1, MX2, MXRA5, MXRA8, MYADM, MYD88, MYEF2, MYH10, MYH14, MYH9, MYL6B, MYLK, MYLK2, MYO1D, MYO1E, MYO1F, MYO1G, MYO7B, MYO9A, MYO9B, MYOF, MZB1, MZT2B, N4BP1, NAA16, NAB1, NAB2, NACC1, NADK, NADK2, NAIP, NAMPT, NARF, NAV1, NBEAL1, NBEAL2, NCAPD2, NCAPG, NCAPH, NCDN, NCEH1, NCF1, NCF2, NCF4, NCK1, NCKAP1L, NCKAP5L, NDE1, NECAP2, NEDD4, NEDD4L, NEDD8-MDP1, NEDD9, NEK6, NEXN, NFATC2IP, NFATC4, NFKB2, NFKBIE, NIBAN1, NME2, NME7, NMI, NNMT, NOTCH1, NOTCH3, NPC1, NPL, NPR3, NQO1, NR2C2AP, NRAS, NRBF2, NRBP1, NRCAM, NRP1, NRP2, NT5C2, NT5DC2, NT5E, NTM, NTMT1, NUCB1, NUDCD3, NUDT1, NUDT15, NUMB, NUMBL, NUPR1, OAS1, OAS2, OAS3, OASL, OBI1, OCIAD2, OGFOD1, OLFM4, OLFML2B, OMD, OPTN, OSBPL10, OSBPL11, OSBPL3, OSBPL9, OSTF1, OTULIN, P3H1, P3H3, P3H4, P4HA1, P4HB, PABPC1L, PABPC4, PADI1, PADI2, PAIP2B, PAK3, PALLD, PALM2AKAP2, PALM3, PAMR1, PARP10, PARP14, PARP4, PARP9, PARVA, PARVG, PAWR, PBLD, PBXIP1, PCDH1, PCDH7, PCOLCE, PCSK5, PCSK9, PCTP, PDCD10, PDCD4, PDE6D, PDGFC, PDGFRB, PDGFRL, PDIA2, PDLIM2, PDLIM3, PDLIM4, PDLIM5, PDLIM7, PDZK1IP1, PEAK1, PECR, PEX11B, PEX14, PEX3, PFKFB3, PFKFB4, PFKP, PGM2L1, PGM3, PHACTR2, PHC2, PHF14, PHGDH, PHLDA1, PHLDA3, PHLDB1, PHYHD1, PHYHIPL, PI3, PI4K2A, PI4KB, PIAS1, PICALM, PIEZO1, PIGG, PIGR, PIGT, PIK3CA, PIK3CD, PIK3CG, PIP4K2A, PIP4K2B, PIP5K1A, PIR, PITPNA, PITPNB, PITPNM1, PKM, PKN1, PKP1, PKP3, PLA2G12A, PLA2G15, PLA2G1B, PLA2G4A, PLAAT3, PLAT, PLAU, PLAUR, PLBD1, PLCB2, PLCB3, PLCD3, PLCG1, PLCG2, PLEC, PLEK, PLEK2, PLEKHA2, PLEKHF1, PLEKHG1, PLEKHG2, PLEKHM1, PLEKHM2, PLEKHO1, PLEKHO2, PLG, PLIN2, PLIN3, PLIN4, PLOD1, PLOD2, PLOD3, PLS1, PLS3, PLSCR1, PLXDC2, PLXNA2, PLXNC1, PML, PNLIP, PNLIPRP1, PNLIPRP2, PODXL, POFUT2, POFUT4, POGLUT2, POGLUT3, POLD1, POP4, POSTN, PPFIA1, PPFIA2, PPFIBP1, PPIC, PPID, PPL, PPP1CA, PPP1CC, PPP1R12A, PPP1R13L, PPP1R14A, PPP1R14B, PPP1R18, PPP1R21, PPP1R37, PPP2CA, PPP2CB, PPP2R2D, PPP2R5A, PPP2R5C, PPP2R5D, PPP2R5E, PPP3CA, PPP3R1, PRAF2, PRAM1, PRDM2, PRDX4, PRELP, PREX1, PRG4, PRKCB, PRKCD, PRKCE, PRKCI, PRKG1, PRMT3, PRNP, PROCR, PROM1, PROS1, PRR12, PRRX1, PRSS1, PRSS2, PRSS23, PRSS3, PRSS8, PRTFDC1, PSAP, PSAT1, PSCA, PSD3, PSMB10, PSMB8, PSMB9, PSMG4, PSTPIP1, PSTPIP2, PTEN, PTGDS, PTGES, PTGIS, PTGS1, PTK2B, PTK6, PTK7, PTPN1, PTPN12, PTPN14, PTPN18, PTPN6, PTPN7, PTPN9, PTPRC, PTPRE, PTPRJ, PTPRS, PTS, PTTG1IP, PVR, PXDN, PXN, PYCARD, PYGB, PYGL, PYURF, QKI, QPRT, QSOX1, QTRT1, RAB11FIP1, RAB11FIP5, RAB12, RAB13, RAB23, RAB25, RAB31, RAB32, RAB34, RAB35, RAB3D, RAB3GAP2, RAB43, RAB8B, RABGAP1L, RAC2, RAI14, RAP1GAP, RAP1GAP2, RAP2B, RAPGEF1, RAPH1, RASA1, RASA2, RASA3, RASAL1, RASAL2, RASAL3, RASGRP2, RASSF2, RASSF5, RASSF6, RASSF8, RB1, RBCK1, RBFOX2, RBM7, RBMS1, RBMS2, RBP1, RCN1, RCN2, RCN3, RCSD1, RDH14, RECQL, RECQL5, REEP4, REG1A, REG1B, REG3A, REG3G, REG4, REL, RELB, RENBP, RETN, RFK, RFTN1, RFXANK, RGN, RGP1, RGS10, RGS14, RGS19, RGS3, RHBDF1, RHBDF2, RHOC, RHOF, RHOG, RHPN2, RICTOR, RIGI, RIMOC1, RIN2, RIN3, RIPK2, RIPK3, RMDN1, RNASE1, RNASE4, RNASE6, RNASEL, RNASET2, RNF121, RNF146, RNF181, RNF213, RNF220, RNF41, RNF5, RNMT, ROBO1, ROCK1, ROGDI, ROR2, RP2, RPA2, RPH3AL, RPL3L, RPS19BP1, RPS6KA4, RRAS, RRM1, RRM2, RRM2B, RTKN, RUFY1, RUFY2, RUNX1, S100A10, S100A11, S100A14, S100A16, S100A2, S100A4, S100A6, S100A8, S100A9, S100P, SAA2-SAA4, SACK1B, SAMD4A, SAMD4B, SAMD9, SAMD9L, SAMSN1, SAP18, SARAF, SARDH, SASH3, SBNO1, SCARF2, SCD, SCEL, SCIN, SCPEP1, SCUBE3, SDC1, SDCBP2, SDF2, SDHAF1, SDR16C5, SDS, SEC11C, SEC14L2, SEC23A, SEL1L, SELL, SEMA3C, SEMA4B, SEMA7A, SENP1, SERINC3, SERPINA1, SERPINA6, SERPINB2, SERPINB3, SERPINB5, SERPINB7, SERPINB8, SERPINB9, SERPIND1, SERPINE1, SERPINE2, SERPINF1, SERPING1, SERPINH1, SERPINI1, SERPINI2, SESTD1, SFN, SFRP2, SFRP4, SFXN2, SFXN3, SGCD, SGCE, SGTB, SH2D1A, SH3BGRL3, SH3BP1, SH3GL1, SH3GLB1, SH3KBP1, SH3PXD2A, SH3PXD2B, SH3TC1, SHB, SHKBP1, SIAE, SIDT2, SIGLEC5, SIGLEC7, SIN3B, SIRAL1, SIRPA, SKAP2, SLAIN2, SLC12A2, SLC12A7, SLC12A9, SLC15A4, SLC16A1, SLC16A3, SLC1A4, SLC25A15, SLC25A22, SLC2A1, SLC2A3, SLC35F6, SLC38A5, SLC39A10, SLC39A14, SLC43A1, SLC44A1, SLC44A2, SLC44A4, SLC4A4, SLC67A1, SLC6A14, SLC75A1, SLC9D1, SLFN11, SLFN5, SLPI, SMAD2, SMARCA5, SMC2, SMC4, SMC6, SMG5, SMG7, SMG9, SMIM12, SMOC2, SMPD1, SMPD3, SMS, SNED1, SNRPG, SNUPN, SNX17, SNX21, SNX27, SNX29, SNX3, SNX4, SNX6, SNX7, SNX8, SORCS2, SOS1, SOX4, SP100, SP110, SPAG1, SPARC, SPARCL1, SPAST, SPATS2L, SPECC1, SPG11, SPG21, SPINK1, SPINT1, SPINT2, SPN, SPON1, SPON2, SPP1, SPRR1A, SPRR1B, SPRR3, SPTLC2, SQLE, SRC, SRF, SRGAP2, SRM, SRPX, SRPX2, SRXN1, SSC5D, SSH1, SSNA1, SSU72, ST3GAL1, ST6GAL1, ST6GALNAC1, STAB1, STARD5, STAT1, STAT2, STING1, STK10, STK17B, STK24, STK3, STK38, STK38L, STK4, STMN1, STON1, STON2, STX11, STX12, STX7, STXBP6, SUFU, SULF1, SULF2, SULT1B1, SULT1C2, SULT1E1, SULT2B1, SUMF1, SUMO1, SUMO3, SUN1, SUPT16H, SUPT4H1, SVEP1, SVIL, SWAP70, SYCN, SYDE1, SYNC, SYTL1, SYTL2, SZRD1, TACC3, TAF2, TAF7, TAGLN, TAGLN2, TANC1, TANC2, TANK, TAP1, TAP2, TAPBP, TBC1D13, TBC1D2, TBC1D24, TBC1D2B, TBC1D30, TBCB, TBK1, TBXAS1, TC2N, TCAF2, TCEA3, TCF12, TCF4, TCN1, TDRD7, TEAD3, TELO2, TENM3, TEP1, TFE3, TFF1, TFF2, TFF3, TFPI, TFRC, TGFB1, TGFB1I1, TGFB2, TGFB3, TGFBI, TGIF1, TGM2, THBS1, THBS2, THBS3, THBS4, THEMIS2, THG1L, THSD4, THY1, TIGAR, TIMM50, TIMP1, TIMP2, TIMP3, TIPRL, TK1, TLE3, TLN1, TLR2, TM4SF1, TM7SF2, TMC5, TMED6, TMEM106B, TMEM123, TMEM132A, TMEM179B, TMEM63B, TMEM97, TMOD3, TMPRSS4, TMSB10, TMTC3, TNC, TNFAIP2, TNFAIP6, TNFAIP8, TNFRSF12A, TNFRSF6B, TNFSF12, TNIK, TNIP2, TNPO3, TNS4, TOE1, TOMM5, TONSL, TOP2A, TOP3A, TOR1B, TOR4A, TPD52L2, TPM2, TPM4, TPRN, TPST2, TRABD, TRADD, TRAF1, TRAF3IP3, TRAF7, TRAFD1, TRAPPC13, TRAPPC14, TRAPPC2, TRAPPC3, TRAPPC6B, TRAPPC9, TRIM14, TRIM16, TRIM21, TRIM22, TRIM29, TRIM38, TRIM47, TRIM65, TRIO, TRIOBP, TRIP10, TRIP12, TRIP13, TRPM4, TRPS1, TRPV2, TSC22D1, TSG101, TSPAN1, TSPAN14, TSPAN15, TSPAN3, TSPAN8, TSPO, TSPYL4, TSSC4, TTC39B, TTC39C, TTC4, TTC7A, TTC9, TTC9C, TTYH3, TUBB3, TUBB4A, TUBB6, TUFT1, TWSG1, TXNDC9, TXNIP, TXNL4B, TYMP, TYROBP, UACA, UBA5, UBA6, UBAC2, UBASH3B, UBE2A, UBE2C, UBE2D1, UBE2D2, UBE2L6, UBE2M, UBE2V2, UBE2Z, UBE3B, UBXN1, UGGT2, UGT1A10, UHRF1, UNC13D, UNC5B, UNC93B1, UPP1, UQCC2, USF1, USH1C, USP11, USP33, UVRAG, VAMP5, VAMP7, VASP, VAV1, VCAM1, VCAN, VCL, VDR, VGLL4, VILL, VLDLR, VNN1, VNN2, VPS16, VPS28, VPS37A, VPS37B, VPS37C, VPS39, VRK1, VSIG2, VSIG4, VSNL1, WAS, WDFY1, WDFY2, WDFY3, WDFY4, WDHD1, WDR1, WDR26, WFDC2, WIPF1, WIZ, WNK2, WNT4, WNT5A, WWTR1, XAF1, XDH, XRCC4, XXYLT1, XYLT1, YAP1, YEATS4, YPEL5, YTHDC1, YWHAH, YWHAZ, ZAP70, ZBED6, ZBTB7A, ZC2HC1A, ZC3H12A, ZC3HAV1L, ZCCHC24, ZDHHC20, ZDHHC3, ZDHHC5, ZEB1, ZFAND3, ZFYVE1, ZG16, ZMYM2, ZMYM4, ZNF185, ZNF280C, ZNF428, ZNF519, ZNF532, ZNF703, ZNFX1, ZNHIT6, ZPR1, ZYX

Column: 41598_2025_87872_MOESM2_ESM.xlsx-Table_S8_HGDvsLGD_epithelial_DE-Unnamed_0
Genes (320): ACTB, ACTG1, AKR7A3, ALDH2, ALDOA, ANXA2, ANXA4, ANXA5, APH1A, APLP2, ARF1, ARL6IP1, ARPC1B, ARPC2, ARPC3, ATP1A1, ATP1B1, ATP5F1B, ATP5MC2, ATP5MC3, ATP5MG, ATP5PD, ATP5PO, B2M, BAIAP2L2, BHLHE40, BIRC3, BRI3, BTF3, C19orf33, C19orf53, CALM1, CALM2, CALR, CAPG, CAPN12, CCL20, CCND1, CCT3, CD164, CD24, CD55, CD59, CD63, CD81, CEACAM6, CFL1, CHCHD10, CHCHD2, CHTF18, CLDN18, CLDN7, CLIC1, CLIC3, CLTA, COL17A1, COPA, COX4I1, COX5A, COX5B, COX6A1, COX6B1, COX6C, COX7A2, COX7C, COX8A, COXFA4, CRIP1, CSTB, CTNNA1, CTSB, CTSE, CTSH, CTSS, CXCL17, CXCL3, CXCL5, CYBA, CYSTM1, DAD1, DBI, DYNLL1, EEF1A1, EEF1B2, EEF1G, EHBP1L1, EIF1, EIF3H, EIF3K, ENO1, EPCAM, EZR, F11R, FAU, FDPS, FOXQ1, FTH1, FTL, FXYD3, GADD45GIP1, GAPDH, GATM, GBP3, GDF15, GNAS, GNG5, GPRC5A, GPX2, GSTP1, GUK1, HDGF, HINT1, HLA-A, HLA-B, HMGA1, HNRNPA2B1, HNRNPF, HSBP1, HSP90B1, HSPA6, HSPB1, HSPE1, IFITM2, IFITM3, IGSF9, INS, ISG20, ITGB4, ITM2B, JPT1, JTB, JUP, KCNE3, KLF2, KRT16, KRT17, KRT19, KRT7, KRT8, KRTCAP2, LAD1, LAMTOR5, LCN2, LDHA, LGALS3, LMNA, LMO4, LSR, LYZ, MCL1, MGAT4B, MGST3, MIF, MRFAP1, MRPL51, MRPS21, MUC5B, MYBPC1, MYL12A, MYL12B, MYL6, MZT2A, NACA, NBEAL2, NDUFB8, NDUFC1, NDUFS5, NEDD8, NOP10, OAZ1, OCIAD2, OST4, PDCD6, PDIA2, PDIA6, PDZK1IP1, PERP, PFDN2, PFDN5, PFN1, PHLDA2, PI3, PKM, PMEPA1, PPIA, PPIB, PRDX5, PRDX6, PSMA7, PSMB1, PSMB4, RAB25, RAC1, RACK1, RAD23A, RAN, RBM3, RBM8A, REG1A, RHOA, RHOC, RNASE1, RPL10A, RPL12, RPL13A, RPL15, RPL18, RPL19, RPL22L1, RPL23, RPL23A, RPL24, RPL26, RPL27, RPL27A, RPL28, RPL29, RPL3, RPL30, RPL31, RPL32, RPL34, RPL35, RPL35A, RPL36, RPL36AL, RPL37, RPL37A, RPL38, RPL4, RPL5, RPL6, RPL7, RPL7A, RPL8, RPL9, RPLP0, RPLP1, RPLP2, RPS11, RPS12, RPS13, RPS14, RPS15A, RPS16, RPS19, RPS20, RPS21, RPS23, RPS24, RPS25, RPS27, RPS27A, RPS27L, RPS28, RPS29, RPS3A, RPS4X, RPS5, RPS6, RPS7, RPS8, S100A10, S100A11, S100A14, S100A16, S100A6, SEC61B, SERP1, SERPINA1, SERPINA3, SH3GLB1, SKP1, SLC25A37, SLC25A5, SLPI, SMIM24, SNRPB, SNRPD1, SOD1, SPCS1, SPINK1, SPINT2, SSR2, SSR4, ST14, STX10, TAGLN2, TESC, TFF1, TIMP1, TM4SF1, TMBIM1, TMCO1, TMED10, TMED3, TMED9, TMSB10, TMSB4X, TNFRSF12A, TPM2, TPT1, TRIP10, TSPAN3, TSPAN8, TSPO, TUBA1B, TXN, TXNDC17, TXNIP, TYMP, UFC1, UNC13D, UQCRH, UQCRQ, VAMP8, VMP1, YBX1, YWHAB, YWHAZ

Column: 41598_2025_87872_MOESM2_ESM.xlsx-Table_S9_PCvsLGDepithelial_DE-Unnamed_0
Genes (863): ACTB, ACTG1, ACTN1, ACTN4, ACTR2, ACTR3, ADAM8, ADAM9, ADIRF, AFDN, AGR3, AGRN, AHNAK, AHNAK2, AHR, ALDOA, ANP32B, ANXA1, ANXA11, ANXA2, ANXA4, ANXA5, AP2M1, AP2S1, APH1A, APLP2, APOL1, APOL2, APP, AQP1, AQP5, ARF1, ARF4, ARF5, ARHGAP27, ARHGDIA, ARHGEF18, ARL6IP1, ARPC1B, ARPC2, ARPC3, ARPC4, ARPC5, ASPH, ASS1, ATF3, ATP1A1, ATP1B1, ATP1B3, ATP2A2, ATP5F1B, ATP5F1C, ATP5MC1, ATP5MC2, ATP5MC3, ATP5MG, ATP5MK, ATP5PD, ATP5PF, ATP6AP2, ATP6V0C, ATP6V0E1, ATP6V1F, ATP6V1G1, B2M, B4GALT1, BAG3, BBC3, BCAP31, BCL2L1, BCL3, BCL9L, BHLHE40, BIRC3, BLVRB, BRI3, BRK1, BROX, BTF3, BTG2, C12orf75, C19orf33, C19orf53, CALCOCO2, CALM1, CALM2, CALM3, CALR, CAMK2N1, CANX, CAP1, CAPG, CAPN2, CAPNS1, CAPZB, CAST, CAV2, CAVIN1, CBLC, CBX3, CCL20, CCN1, CCN2, CCNL1, CCT3, CD164, CD24, CD2AP, CD44, CD46, CD47, CD55, CD59, CD63, CD74, CD81, CD9, CD99, CDA, CDC42, CDC42EP1, CDCP1, CDH1, CDK2AP2, CDKN1A, CDKN1C, CDKN2A, CDV3, CEACAM1, CEACAM5, CEACAM6, CEBPB, CERS2, CFB, CFD, CFL1, CFLAR, CGN, CHCHD2, CHMP1B, CHMP2A, CHP1, CKB, CLDN1, CLDN18, CLDN4, CLDN7, CLIC1, CLSTN1, CLTA, CLTB, CMPK1, CMTM6, CNBP, CNN2, COL17A1, COL1A1, COLGALT1, COMT, COPS9, COTL1, COX4I1, COX5A, COX6A1, COX6B1, COX6C, COX7A2, COX7C, COX8A, COXFA4, COXFA4L3, CRABP2, CRIP1, CRIP2, CSDE1, CSNK1A1, CSRNP1, CSRP1, CSTB, CTNNA1, CTNNB1, CTSA, CTSB, CTSE, CTSH, CTSS, CTTN, CXCL1, CXCL16, CXCL2, CXCL3, CXCL8, CYB5R3, CYBA, CYCS, CYP51A1, CYTH2, DAD1, DAG1, DAZAP2, DBI, DDAH2, DDR1, DEDD2, DEPP1, DGKA, DHRS9, DIAPH1, DKK1, DMBT1, DMKN, DNAJA1, DNAJB1, DPYSL2, DSG2, DSP, DSTN, DUOX2, DUOXA2, DUSP1, DUSP2, DUSP5, DUSP6, DYNC1H1, DYNLL1, DYNLRB1, DYNLT1, EBP, ECH1, EDF1, EDN1, EEF1A1, EEF1B2, EEF1G, EEF2, EFNA1, EGR1, EGR3, EHD2, EIF1, EIF3H, EIF3K, EIF4A2, EIF4G2, EIF5, EIF5A, EIF6, ELOC, EMP1, ENO1, ENSA, EPCAM, EPHA2, EPS8, EPS8L1, ERGIC3, ERO1A, ERRFI1, ETS2, EZR, F11R, F2RL1, FA2H, FABP1, FAM3C, FAU, FBL, FDPS, FHL2, FKBP1A, FLNA, FLNB, FLOT1, FOS, FOSB, FOSL1, FOXQ1, FSCN1, FTH1, FTL, FXYD3, FXYD5, GABARAP, GABARAPL2, GABRP, GADD45B, GALNT2, GALNT3, GAPDH, GCNT3, GDF15, GGNBP2, GIPC1, GNAI2, GNAS, GNB1, GNB2, GNG12, GNG5, GOLM1, GPI, GPR160, GPRC5A, GPX4, GRN, GSTM3, GSTP1, GUK1, H1-0, H1-10, H2AJ, H2AZ2, HDGF, HEBP2, HES1, HES4, HFE, HIGD1A, HIGD2A, HINT1, HLA-A, HLA-B, HLA-C, HLA-E, HLA-F, HLA-G, HMGA1, HNRNPA0, HNRNPA2B1, HNRNPC, HNRNPF, HNRNPK, HNRNPU, HNRNPUL1, HSBP1, HSP90B1, HSPA1A, HSPA1B, HSPA5, HSPA9, HSPB1, HSPD1, HSPE1, HSPG2, ID1, IER5, IFI27, IFITM1, IFITM2, IFITM3, IFNGR2, IGFBP1, IGFBP3, IGFBP4, IL18, IL2RG, IL32, ILF2, INSR, IQGAP1, IRF1, IRF2BP2, ISG15, ISG20, ITGA2, ITGA3, ITM2B, ITPKC, IVNS1ABP, JPT1, JTB, JUNB, JUND, JUP, KDELR1, KLF10, KLF2, KLF6, KLHL21, KLK10, KPNB1, KRT17, KRT18, KRT19, KRT20, KRT7, KRT8, KRTCAP2, KTN1, LACTB2, LAD1, LAMA3, LAMA5, LAMB3, LAMC2, LAMTOR2, LAMTOR5, LAPTM4A, LASP1, LCN2, LDHA, LEFTY1, LEPROT, LGALS1, LGALS3, LGALS4, LGMN, LITAF, LMAN2, LMNA, LMO4, LMO7, LPP, LRP1, LRP10, LRRC59, LRRC8A, LRRFIP1, LSM4, LSR, LTAP1, LY6E, MACC1, MACROH2A1, MAFF, MAFK, MAL2, MAP1LC3B, MAP3K11, MAP3K13, MAP4, MARCKS, MBNL1, MCL1, MDH2, MDK, MEF2D, MET, MGLL, MGST3, MIA, MIDN, MIEN1, MIF, MISP, MMP1, MMP7, MORF4L1, MPC2, MRPL51, MRPS21, MTDH, MUC13, MUC17, MUC20, MUC3A, MUC4, MUC5B, MVP, MXD1, MYADM, MYH14, MYH9, MYL12A, MYL12B, MYL6, MYO15B, MYO1D, MYO6, MYOF, MZT2A, MZT2B, NACA, NACA2, NAP1L1, NAPA, NCOA7, NCOR2, NDFIP1, NDUFA12, NDUFA2, NDUFB11, NDUFB4, NDUFB5, NDUFB9, NDUFV2, NECTIN2, NEDD8, NEK7, NENF, NFKBIA, NFKBIZ, NHERF1, NME1, NNMT, NONO, NOP10, NOP53, NPC2, NPM1, NPTN, NQO1, NR4A1, NRARP, NTN4, NUCB1, NUCKS1, NUCLEOLIN, OAZ1, OCIAD2, ODC1, OSER1, OST4, PARD6B, PARK7, PCBP1, PCBP2, PCDH1, PDIA6, PDLIM1, PDZK1IP1, PERP, PFDN2, PFDN5, PFKFB3, PFKP, PFN1, PGGHG, PGK1, PHB1, PHGR1, PHLDA1, PHLDA2, PHLDA3, PI3, PICALM, PIEZO1, PITX1, PKM, PKP3, PLAAT3, PLAAT4, PLAT, PLAU, PLAUR, PLBD1, PLCD3, PLEC, PLIN3, PLP2, PLS1, PLS3, PLSCR1, PMEPA1, PNRC1, POLD4, POLR2E, POP4, PPA1, PPIA, PPIB, PPP1CB, PPP1R13L, PPP1R14B, PPP1R15A, PPP1R15B, PPP2CA, PPP2R1A, PRDX1, PRDX3, PRDX5, PRDX6, PRELID1, PRKD2, PRR15L, PRSS22, PRSS8, PSAP, PSENEN, PSMA7, PSMB1, PSMB3, PSMB4, PSMC4, PSMD11, PSMD4, PSMD8, PSME1, PTBP1, PTBP3, PTGS2, PTMA, PTP4A2, PTPRF, PTPRH, PTTG1IP, R3HDM4, RAB11FIP1, RAB1B, RAB25, RAB7A, RABAC1, RAC1, RACK1, RAMP1, RAN, RBM8A, REEP3, REEP5, REG1A, RGS5, RHOA, RHOB, RHOC, RHOD, RHOF, RNASET2, RND3, RNF181, RNF7, RPL10A, RPL11, RPL12, RPL13A, RPL14, RPL15, RPL18, RPL18A, RPL19, RPL22, RPL23, RPL23A, RPL24, RPL26, RPL27, RPL27A, RPL28, RPL3, RPL30, RPL31, RPL32, RPL34, RPL35, RPL35A, RPL36AL, RPL37, RPL37A, RPL4, RPL41, RPL5, RPL6, RPL7, RPL7A, RPL9, RPLP0, RPLP1, RPLP2, RPN1, RPN2, RPS11, RPS12, RPS13, RPS14, RPS15A, RPS16, RPS19, RPS20, RPS21, RPS23, RPS24, RPS25, RPS26, RPS27, RPS27A, RPS27L, RPS28, RPS29, RPS4X, RPS5, RPS6, RPS7, RPS8, RPSA2, RRAS, RTN4, S100A10, S100A11, S100A13, S100A14, S100A16, S100A4, SACK1H, SAT1, SCP2, SDC1, SDC4, SDCBP, SEC62, SELENOW, SERINC1, SERINC2, SERP1, SERPINA1, SERPINB1, SERPINB2, SERPINE1, SERTAD1, SET, SF3B4, SFN, SFTA2, SHKBP1, SIK1, SKIL, SKP1, SLC16A3, SLC1A5, SLC20A1, SLC25A3, SLC25A39, SLC25A5, SLC2A1, SLC39A1, SLC39A4, SLC3A2, SLC6A20, SLPI, SNF8, SNRPB, SNRPD2, SNRPD3, SNU13, SNX3, SOCS3, SOD1, SOD2, SOX4, SPATS2L, SPCS1, SPINT1, SPINT2, SPP1, SPTAN1, SPTBN1, SQLE, SQSTM1, SRI, SRP14, SRSF7, SSR2, SSR3, ST14, STING1, STK24, SUPT5H, SURF4, SYPL1, TACC1, TACSTD2, TAF10, TAGLN2, TALDO1, TAPBP, TAX1BP1, TFPI, TGM2, TIMP1, TIMP2, TINAGL1, TIPARP, TM4SF1, TM4SF4, TMBIM1, TMBIM6, TMC5, TMED10, TMED7, TMEM123, TMEM147, TMEM160, TMEM176A, TMEM176B, TMEM59, TMEM98, TMSB10, TMSB4X, TNFAIP2, TNFAIP3, TNFRSF12A, TNS4, TOB1, TOMM20, TOMM7, TPM1, TPM2, TPM4, TPT1, TRA2B, TRAM1, TRAPPC6A, TRIB1, TRIM28, TRIM29, TRIP10, TRIP6, TRIR, TRMT112, TSC22D3, TSPAN1, TSPAN3, TSPAN8, TSPO, TUBA1B, TUBA1C, TUBB, TUBB2A, TUBB4B, TUFM, TXN, TXNIP, TXNRD1, TYMP, U2AF1, UBA52, UBALD2, UBC, UBE2A, UBE2B, UBE2D3, UBE2H, UBE2I, UBE2Z, UBL5, UFC1, UGCG, UPP1, UQCR10, UQCRFS1, UQCRH, UQCRQ, URI1, VAMP8, VAPA, VASP, VCL, VDAC2, VIM, VSTM2L, VWA1, WDR1, WFDC2, YBX1, YBX3, YPEL5, YWHAB, YWHAG, YWHAH, YWHAZ, ZFP36, ZFP36L1, ZNF302, ZNF557, ZYX
